Source: Rummagene, which extracts columns of genes from supplementary tables. Genes are given as human symbols even where the study used another organism, and not in the table's order.

Genes (453): RGS12 RPL4 SYNM HCFC1 TMPO TCEAL3 TNC ZKSCAN3 TBC1D10B SUPT5H CBX2 PTPRN2 YBX1 FOXK1 FSD1 TCEAL6 C1orf52 WASF1 ROBO1 HRNR HAP1 BEX2 DDX42 MAP1B GPSM1 EFNB3 KRT6B SMG6 FUBP3 RBM47 DENND5B RRAGB SLTM KHDRBS1 PAK5 MEPCE FBLL1 BAG4 DPYSL5 TRA2A EPB41L5 DISP2 CGAS ZNF276 SNX15 MYH10 PPIL1 CDKN1C SPRED3 PHLPP1 FNIP2 TAF15 CRMP1 RLIM MRI1 DNMT3A SMG8 AAK1 NCBP2 KDM6A EPAS1 TMEM214 OAZ1 TAF6 ILDR2 WDR70 LRRC7 CAPRIN1 TRIM55 SSB PANK1 AVL9 KIF1C HMGB3 ARHGAP21 EFNB2 CRTC1 MED12 TRIM24 SPEG WIPF1 PDLIM3 BAG3 FBL CARMIL2 CARD11 C11orf68 PCDH15 CACNA1B KHDRBS3 WAS ZC3H18 HIC1 UNC13C CDC42EP5 DSP CIRBP VCF1 TAGLN2 CWC15 MAP3K10 MROH2A SAMD4A PEG3 CCDC142 ARID1A SYNCRIP CACNA1A TANC2 RBM10 NXF1 ZSWIM8 IQSEC1 GAS2L1 SRRT GFAP MTCH1 ZDHHC5 KRT4 U2AF1 TNRC6C KIF5B TPR WDR33 MCRIP2 TMCC2 TMEM160 HADHA CCDC120 DRC8 KCTD8 PCNX3 DONSON SHANK3 RSRP1 SLC24A2 KCNH2 RBM39 SNX3 HNRNPUL1 PEG10 BSN RFNG CACNA1E NEFL PMS1 SNRK BORA CEP170 PRMT2 ARVCF CTNND2 ZC3H10 PSPC1 PPM1H ATRX DIDO1 MSI1 MSI2 RIPK3 KLHL20 PABPN1 FMR1 SCAP PPFIA3 TAOK2 PLEKHD1 FKBP4 PPP1R10 SYNPO SVIL TAMALIN EIF2S1 CRACDL PRRC2C PSD3 VGLL1 CACNB4 PSMF1 RUNDC3B SCN1A IGF2R SAFB MIA2 YRDC GUF1 MATN3 TAGLN JPH2 HELZ2 PATL1 CENPV ZBTB10 QKI SEMA6B NYAP2 RAB3GAP1 RASIP1 BIRC2 UTP3 CCDC6 TDRD5 MPDZ ADRA2A EWSR1 TMC6 ZDHHC8 FBXL16 PRPF40A TLL2 XRN2 DPYSL2 NDE1 HUWE1 USP54 VIRMA ASTN1 ARHGEF1 RPS29 FBXO41 DDX3X UBE2M FLNC ANKRD52 GATAD2A SRSF5 PALMD TUT4 IGSF9B GAK NUCLEOLIN WDR36 DHRS1 MOBP DAZAP1 SPATA13 STIM1 NCOR2 IMPDH1 SAFB2 NECAB2 CD163L1 VPS11 SIN3B TFG FOXC2 NUP133 ARNT2 MDH1 MZT2B MYEF2 C6orf132 SLC4A3 PRRT2 PPP1R12B ARHGAP45 HNRNPA1L2 HSPB8 IFT74 DLK2 ACTN3 TRIP6 GLI3 OPLAH DNAAF2 DGUOK ATP5F1A SYN1 KHSRP HACE1 GMIP NKX2-1 SF3B1 CCDC9B RRAD SCN5A DUSP9 ARHGEF33 IFT172 ALYREF ANO8 WIPF2 KHNYN CNBP MARK3 TRMT112 VWCE NAV1 CEP41 ELAVL3 ARHGAP32 EEFSEC WNK2 KIAA1217 PPP1R14C RARG SHANK1 TRIM33 RPS2 MYBPHL NLGN2 PRPH FAT3 SLC9A5 EZH1 ZNF750 DLGAP3 IGSF11 HMCN2 CDS1 HCN4 ADCY5 SYNPO2L HCN2 RBM3 OTUD7A NUDT21 COL24A1 KRT10 RBFOX2 ZMIZ2 FAM120C PYGL ZXDB KRT5 TXNRD3 GAPDH KRT19 NDUFV1 KANK2 PIP5K1C GIPC1 KRT77 CNOT2 TCTN1 NEBL ARHGAP33 PPME1 CCDC9 WDR13 HSPA8 HNRNPUL2 LMO7 DND1 CKAP4 AKAP8 PKN1 INO80 KRT1 PPP1R13L ZFC3H1 SERBP1 SOWAHC FAM120A CCDC117 DOCK6 RBP4 RTL3 ABCA3 PITPNM1 YLPM1 ADCY8 CASC3 ZFR2 BTF3 SCAF11 SF3B2 UBXN1 ATP2B4 RBMX DDX5 TBC1D4 MYBPC3 LSM14B TESK1 PAPLN CNOT11 KLHDC10 ALKBH5 PMPCA SEPTIN5 DDX17 DMWD TCF3 TONSL NEFM RBFOX1 ATXN2 NRTN FBP1 ZNF185 SYN3 RBM34 PPIL3 RPS10 SLAIN2 HDAC6 JPH3 UFL1 KHDRBS2 TRA2B PITPNM2 G3BP2 DENND1A MAST3 ZNF703 LDB3 ARMCX2 ITPKB AHDC1 DLGAP4 ARK2N PHACTR2 AMPD2 ATAT1 TNFRSF1A RPS11 CMAS FXR2 ITPKA SRSF1 PRRT3 NRGN PNN KRT78 CUL1 DYNC1LI2 ADD3 MYOZ2 VPS13C LPP BRSK1 GRIN2D FBXO7 MYOT PRMT7 NUP107 ADAMTS10 SYT3 MINK1 NF2 CRIP1 CCT7 CXorf38 UBR5 G3BP1 ILF2 DES STXBP5L AKT1S1 SRRM2 PHLDB1 TBC1D5
Column: supp_O113.027870_mcp.O113.027870-6.xlsx-siteQuant_353_export_txt-Unnamed_1
Caption: Supplemental Data

Genes (757): HABP4 ZNF142 MDC1 ZDHHC5 MTARC1 SAFB ATXN7L1 RPS11 UFM1 TCF20 TNRC6B NOB1 RAVER1 PPFIBP1 RELB WDR35 SEPSECS SYNM KIN NRGN PCF11 REXO2 CACNB1 FAM120A PKP2 AMPD2 PCNX3 TIMELESS HNRNPU TNK2 MGA SIPA1 MIF ANGEL2 LARP4B TCF25 SLTM CCAR2 MSI2 NKX6-1 NOCT RNF25 MEX3D KHSRP MAPK15 AVEN XRN1 ZGPAT HNRNPDL SUCLA2 LENG1 KRT13 PAXX POLR3D PLEKHG6 TAF4 ADNP RPS19 HNRNPA2B1 DDX39B MMS22L KIF5B NCOA2 ZMIZ2 POLD1 FOXK1 RBBP6 RAMAC SNW1 CPSF6 MSI1 SNRPN TFG TUT4 OTUD4 JMJD1C SEPTIN9 ZNF428 LPA RBMX BTF3 BAG3 BRSK2 RLIM RGL3 RPL36AL RIF1 ZSWIM8 HNRNPF YBX1 CDCA7L NCOA3 DPY19L2 PTGR1 PPIL4 KRT18 CCNL1 PAX1 CRIP1 PURB GPBP1L1 HROB HNRNPC PAPSS2 SF3B4 GATAD2A STAU1 SP3 LSM14B RXRB RPS2 CLASP2 AKNA SLC30A6 PPM1G ANKHD1 ZNF451 DNM2 SRF FASN YRDC MIA2 SNRPB MEPCE MTMR14 RSRC2 CASKIN2 AKAP8 MED13 SPIDR HNRNPK DUSP14 ZFC3H1 YBX3 RALY MCAT EIF4H ASXL1 SRSF2 RPS29 UPF1 NCBP2 FUBP3 WDFY3 ATAT1 CCSER2 CNOT11 RRP12 LSM4 SMG8 DDX42 SRA1 RBM42 TMC6 AIMP2 RBM3 C6orf132 GPATCH2 USP27X TET2 ZC3H13 WDR33 PRRC2A PABPC4 TFRC EIF4G2 TUSC2 VCF1 FLNB KRT7 C11orf68 USP22 LMNB1 HNRNPM CMSS1 TANC2 SCN5A HTRA2 ATP6V1B2 ETFA ATP1A2 FOXRED1 ISCA2 HSPB8 MAP2K4 NUP107 MICAL3 TSEN34 SRSF4 GIGYF2 RHBDF2 NAV1 CASC3 ESRP2 GPS2 IRF2BP1 ING5 PRPF40A PTPN23 CYP27C1 MACF1 PRRC2B RBM39 SUPT16H DNMT3B NDUFV1 EPOP RBP1 BYSL MAGED2 C8orf33 VIRMA EIF4B RNASEH1 TAGLN2 SUGP1 ATXN2 NECAP1 TARDBP FUBP1 FAAP20 FOXK2 SMN1 DDX54 EPB41L4B COPA CNN2 POLR2B ADRA1B ZNF516 TRIP6 PUS7 LSM14A HNRNPA0 LIX1L DIDO1 DSTYK ILF3 AHDC1 CKB TAGLN IQGAP1 UBOX5 PRRC2C KCMF1 KNOP1 ADAM9 CTBP2 TBC1D9B ZNF318 CEP85 PPME1 CIRBP TCF7L2 VTI1B RPL4 DNAJB6 SPEN RCC2 SSBP3 HNRNPAB FXR2 ZBTB5 ARHGAP32 PRMT2 NOTCH3 ESRP1 GIPC1 BRIX1 TTF2 HSPB1 KANK2 CHD7 SASH1 TRNP1 WBP11 IRS1 PLEKHA5 SOX12 RIN1 TRIM24 ZNF281 RHPN1 TENT2 FBXO41 MARK4 ARID1B ARHGAP21 TUSC3 RRP9 E2F3 ARHGAP6 RTN3 TUBB4B ARID1A PABPC1 KIF1C CCDC117 AKT1S1 DNMT3A ZNF511 RPS10 NUFIP2 SH2B1 KDM3B CNBP TNS4 THUMPD2 TNFRSF10A PTCD1 U2AF1 CMAS SCAF11 DDX5 ELAVL1 PPIL2 KIDINS220 PSMA7 SIRT7 NAF1 TRIM47 SERPINE2 CHTOP MRM1 AVL9 NFU1 RGS3 GSE1 PKN1 CNOT4 SAP130 HLTF CASKIN1 SRSF5 RAB3GAP1 HCFC1 FBL LSG1 IFT56 ZFTA AMBRA1 RBFOX2 ZBTB10 LENG8 SART3 DPYSL5 DDX17 EP400 PLEKHG2 ITIH4 PALLD CAPRIN1 SRSF1 RBMXL1 TAOK2 NSUN5 PIK3C2A CCDC9 RASSF1 ZNF185 SLC25A28 STAG2 TCERG1 H2AC1 FRMD8 NCOA1 RCOR2 TAF6 RBM7 RPL13 DIS3 TONSL HDAC2 NOP56 MAP3K20 TNRC18 PHF21A CLASRP NEBL NFKBIL1 PABPN1 PATL1 MCRIP2 LIME1 ZNF622 TNIP1 TRIP12 WIPF2 TMEM214 PARP4 EEF1A2 H1-8 DYNC1LI2 CENATAC RANBP2 HNRNPA3 PHF3 PHLDB3 KCNAB2 ATXN2L ZC3H7A RBM33 WASL XRN2 CSTF2 NFIC DCAF10 GAS2L1 ZNF207 HNRNPA1 KRT6A WDR13 USP54 SERTAD4 C6orf47 RBM27 RBM14 SON KHDRBS3 SACK1B MESP1 RCOR3 PROSER2 MTCH1 THAP11 NONO FAM168A PNKP PDP1 GATAD2B ZNF503 FBXO44 TAP1 RGS12 PYGO2 CHMP1A BAD SH2D3A GTF2A1 KHNYN SRRT TRMT112 PRPF6 VIPAS39 MED15 CDK18 KRT8 DAAM1 GMIP DCP1A CRTC2 ANKZF1 USP13 FMR1 NFIB SVIL ATXN7 SRSF9 RUFY1 UPF3B NPM3 SF1 FOSL1 SAMD4B TFIP11 PAIP1 SFPQ UBE2M BAG4 SIX4 DAZAP1 CUL1 HNRNPH1 RBM26 DIAPH3 KRT19 RPIA NUCLEOLIN EIF4G1 DCAF6 CD2BP2 TAF9B MKRN3 RTL9 FSD1 RNF111 HSPA8 HNRNPA1L2 SAFB2 PQBP1 CTU1 R3HDM1 RC3H1 WDR70 FBXO7 SNX3 CHERP BUD23 SEC14L6 MKNK1 EIF4G3 MBD2 MRPL4 NUP153 CC2D1A AHNAK EXOSC6 MPLKIP ABLIM1 ARHGEF17 TOX4 ITPKC MIDEAS EPRS1 OSBPL10 SMTN ALYREF FBRSL1 HNRNPR SLC25A27 API5 SSX2IP DERL1 TRA2B IFT74 SUPT5H CCNK UFL1 ANKRD17 THRAP3 TUBA1B PLEKHG3 G3BP2 TOMM70 MAST2 ALB C5orf24 LMNA PARD3 GTPBP6 DHX33 MATR3 PABPC3 H3C4 DHX34 ADAR SLX4 MORF4L2 TAF6L CNOT3 SETD1A DENND11 DHRS1 FAM110C TAF9 PSMF1 TAGLN3 GPBP1 DTX2 HIRIP3 SMARCE1 ZNF598 ZNF768 RC3H2 PPP1R13L HELZ CCDC175 BCLAF1 NUP133 MCM3AP DST ABI2 SRSF8 FAM120B ZNF608 CAPN10 DNMBP ATP5F1A AKAP8L SCAF8 DONSON CLOCK PABIR2 ACIN1 CBX2 ZC3H18 SMARCD2 RTKN SNRNP70 BTBD1 PUM1 ENPP1 DHX9 CDC42EP1 MISP U2AF2 GNL1 BPTF UBAP2 OAS3 BCL2L12 RBM10 ROBO3 MICALL2 WDR36 RPRD2 DHX36 TAF15 DDX31 TUBA4A HNRNPUL2 G3BP1 CDC42BPB SPATA31F1 SLAIN2 DDX3X PDCD6IP ELF2 HNRNPH3 PSPC1 STAU2 EID2 KRT20 TXLNG TPD52L1 EIF4E2 IRS2 POM121 SNRPA MLLT6 SRRM2 CIC PRR3 KRT6C COG5 PYGL POLR1G GDI2 CCDC9B CREBBP PHTF1 H2AX LARP4 IRF2BPL ZNF579 TJP3 CABLES1 RBM47 NRG2 COIL BCL9L REXO1 PDLIM7 ZNF638 SEMA6B RFX5 USP49 PUM2 NOLC1 PML SDE2 SDHAF1 LAD1 VPS13C SAV1 GPI VPS37B SSRP1 SNF8 TRIM33 TDRD3 MYO9B ALKBH5 FUS NXF1 PKP3 KHDRBS1 PPAN HNRNPD ARHGEF5 HNRNPH2 TFEB MINK1 EXOSC1 BCAR3 SERBP1 CDK12 ZNF326 MYH10 CCT4 NCOR2 RBM6 RBMXL2 GATA2 STRBP PIR ADAMTS17 PEX6 SPATS2 DCXR PER1 PLEC LZTS2 PNN EIF3A CC2D2A MRE11 CSTF2T TULP4 HUWE1 TRA2A ZNF574 ILF2 RNF126 SAMD4A HNRNPUL1 C2orf68 SRSF3 MAP3K11 TRMT61A TUBB8 RBMXL3 TSEN54 PLEKHH3 RCCD1 NCOA6 QSER1 IGSF9 PPP1R10 YLPM1 PHIP UBR5 QKI KRT1 MAP3K6 POLDIP3 TPR MED12 UBAP2L GPATCH2L MCM2 OXR1 SF3B2 FBRS H2AC17 NUDT21 EWSR1 CHD1L CCT7 ZNF408 MRPS23 TNRC6C SNAPC4 SAMD1 SRXN1 TAB2 ATN1
Column: supp_O113.027870_mcp.O113.027870-4.xlsx-HCT116_Site_ctr_txt-Supplemental_Table_3_arginine_methylation_sites_identified_in_HCT116_cells
Caption: Supplemental Data

Genes (627): UBOX5 ING5 NRG2 HNRNPA1L2 ZNF408 TAB2 CC2D1A DCP1A TFG ATXN2 KRT19 STRBP SNX3 SPIDR FUBP3 SSBP3 FBL VIPAS39 MAST2 PPIL2 SAMD1 CC2D2A MCM3AP LSG1 MTMR14 ANGEL2 STAU1 RCOR3 RIF1 RTN3 ZNF142 MCRIP2 RTL9 DIDO1 TUSC3 AKAP8L PRRC2C AKT1S1 RBMXL1 RRP12 RC3H2 DDX17 SPEN RBMX SMARCE1 SIX4 DUSP14 TRIM47 EXOSC6 ARID1A POLR2B KCMF1 CCT7 SEPTIN9 TUBA1B TUSC2 SACK1B SRSF3 AKAP8 NONO PLEKHA5 PAPSS2 ITPKC RHBDF2 LIME1 LENG1 AHDC1 KRT18 ZNF503 RBMXL2 SMARCD2 PAIP1 NEBL PHF3 H2AX NFIB HIRIP3 RLIM ZC3H13 SCN5A TAF9B TRMT112 OTUD4 GPATCH2L GATAD2A IFT74 IGSF9 C6orf47 PNN TNIP1 WDR11 CASC3 ZMIZ2 RUFY1 FSD1 USP27X XRN1 DAZAP1 RBM10 ANKZF1 SF3B4 HLTF TUBB8 LARP4 AMBRA1 MCAT CYP27C1 ADAM9 SDE2 ANKHD1 MCM2 KNOP1 RRP9 FBRS NKX6-1 RPS11 LSM14B UBR5 SEPSECS NUP107 PHLDB3 ZNF579 CASKIN2 EIF3A BUD23 SRRM2 TNRC18 ZNF451 DHX33 NOTCH3 C2orf68 ATP6V1B2 ILF2 WBP11 WDR33 FOSL1 TRMT61A DHX34 NFU1 PIK3C2A PARP4 DHRS1 CCNK ETFA SRRT CHD1L RPS2 AHNAK SRA1 DERL1 CKB ENPP1 RALY PEX6 SRSF2 LENG8 HABP4 RAB3GAP1 SIPA1 BAD WDR35 WASL TAF9 FBXO44 COIL MIF SAMD4B PRPF40A NAV1 PUS7 PCNX3 RGL3 TBC1D9B USP54 THUMPD2 WIPF2 CHMP1A TFEB STAG2 CBX2 DTX2 RBM3 UFM1 ZNF207 RBM26 XRN2 RCC2 FASN NAF1 API5 KANK2 CAPRIN1 CTBP2 PPP1R10 SMG8 RBMXL3 ZNF622 U2AF1 FAM168A PCF11 PHF21A RCOR2 PABPN1 TPR MINK1 KIF1C BAG4 MBD2 PLEKHG6 DCAF6 PLEKHG2 SNF8 IRS2 RSRC2 EWSR1 G3BP2 TOX4 SRXN1 MRE11 PRR3 JMJD1C FLNB ESRP2 SNAPC4 RPL4 RHPN1 CDK18 NUP133 RPRD2 RBM42 KRT20 TRIM33 CABLES1 MYH10 NOP56 ZNF516 POM121 SYNM RBM14 MRPS23 TET2 TPD52L1 ATP1A2 BCAR3 SLC25A27 CCDC175 DCAF10 GDI2 KIF5B CDK12 MYO9B UPF1 SPATS2 SUPT5H SERTAD4 TNS4 RBM33 IRF2BP1 GAS2L1 FBP1 KHDRBS1 ATP5F1A MIA2 RBM27 TTF2 DCXR IQGAP1 RPS10 DYNC1LI2 TRA2A SF3B2 RBM39 RPS19 PSMA7 U2AF2 DNM2 USP49 VPS13C RNF111 PROSER2 SRSF1 RBM7 EPOP LAD1 HCFC1 MRM1 PTGR1 TDRD3 WDFY3 AVL9 FBRSL1 TMC6 MAPK15 E2F3 PPME1 CNOT3 SAV1 ZNF326 NDUFV1 MICAL3 PPM1G ALKBH5 SOX12 MKRN3 ZFC3H1 RTKN FOXK1 KHDRBS3 ZNF281 GTPBP6 TFIP11 QSER1 WDR70 FOXRED1 RGS12 DNMBP DPY19L2 TAP1 CNOT4 SART3 POLD1 VPS37B EPRS1 TUBB4B CSTF2T POLR1G RAVER1 UBE2M PDLIM7 NUCLEOLIN CRIP1 HTRA2 PTPN23 SSX2IP MAP2K4 PLEKHG3 CSTF2 ALYREF RFX5 DIS3 HNRNPUL2 DHX9 MRPL4 NXF1 TCF20 NOLC1 TRIP6 EPB41L4B FRMD8 ZSWIM8 ARHGEF5 STAU2 GPBP1L1 GPBP1 TSEN54 PSPC1 DDX5 CACNB1 FBXO7 G3BP1 RBM6 DDX54 PYGO2 DENND11 HSPB8 SDHAF1 RCCD1 ANKRD17 CCNL1 ZNF768 CEP85 SETD1A CTU1 HUWE1 SLC30A6 IRS1 KHSRP ZBTB5 ZNF185 CCDC9B USP22 USP13 H1-8 EXOSC1 REXO2 ZC3H7A ZDHHC5 KIN TAGLN3 TENT2 GMIP SAFB UBAP2 NRGN LZTS2 ZNF574 ARHGAP32 ZNF511 FBXO41 SMTN ARHGEF17 RBP1 VTI1B GNL1 NUDT21 CNBP NSUN5 DPYSL5 ISCA2 TOMM70 C8orf33 BTF3 GTF2A1 TRA2B CCDC9 TNFRSF10A TXLNG MESP1 HNRNPUL1 C6orf132 NCBP2 ARHGAP6 MISP SCAF8 ROBO3 SEMA6B ATXN7 GSE1 TAF6 LIX1L PPP1R13L TMEM214 BCLAF1 YRDC DDX31 TRIM24 MSI1 C11orf68 NFKBIL1 ARHGAP21 FAM110C R3HDM1 KHNYN MICALL2 CDCA7L TAGLN ZGPAT NECAP1 ZBTB10 SAP130 TAOK2 SLC25A28 BTBD1 MAGED2 ZNF598 ARID1B TUT4 FMR1 ADAMTS17 CDC42BPB SLTM ATN1 THAP11 LPA TCF25 RBFOX2 SON MED15 TAF4 RPIA SCAF11 TJP3 DSTYK SUGP1 WDR36 ATAT1 MSI2 BRIX1 SEC14L6 NUP153 PLEKHH3 SLAIN2 CENATAC PAX1 PPIL4 SRF AKNA NCOR2 OSBPL10 SIRT7 SUPT16H CLASRP MMS22L SP3 RBM47 PTCD1 GPS2 MGA FAM120A ZC3H18 CNOT11 MAP3K11 MTARC1 SH2D3A UPF3B TCF7L2 TANC2 VIRMA NCOA3 TAF15 COPA ADRA1B FAM120B CHTOP TAF6L CD2BP2 IFT56 PDP1 CMAS PKN1 CCAR2 TULP4 FOXK2 RNF25 CCDC117 PHTF1 CHERP CIRBP OXR1 POLDIP3 PABIR2 CUL1 WDR13 REXO1 MAP3K6 SRSF9 MTCH1 MLLT6 ASXL1 RGS3 TRIP12 QKI OAS3 HSPA8 MIDEAS TNRC6B RAMAC DDX3X TUBA4A ADNP FXR2 KDM3B NOB1 ZNF318 SERBP1 HROB TIMELESS LARP4B ZNF428 ZNF608 MARK4 SRSF4 GPATCH2 ALB ADAR NOCT COG5 SAMD4A TNRC6C DNMT3B RNF126 MORF4L2 RXRB UFL1 LSM4 CASKIN1 TONSL DONSON TRNP1 BAG3 PATL1 YBX1 MDC1 CLOCK TSEN34 GATA2 SSRP1 YLPM1 NPM3 CPSF6 SERPINE2 RPS29 GATAD2B ESRP1 UBAP2L SASH1 MED12 MEPCE BYSL HELZ ZNF638 RC3H1 AMPD2 AIMP2 SVIL SAFB2 DNMT3A TCERG1 RPL36AL HDAC2 DAAM1 BRSK2 DHX36 RPL13 TAGLN2 PRMT2 PIR CRTC2 PQBP1 PYGL KRT7 GIPC1 KRT1 SLX4 PSMF1 DDX42 PAXX
Column: supp_O113.027870_mcp.O113.027870-4.xlsx-HCT116_Site_ctr_txt-Unnamed_1
Caption: Supplemental Data

Genes (126): WDR74 LAD1 POLR2B RAPH1 TPI1 EHMT2 SLC25A13 NSD2 RBM10 SLC4A2 DENND6A EIF4G2 ZFP91 MTHFSD HSPA8 CAMK2D EPB41L1 RPL29 TSPOAP1 ZNF462 TRIM35 H3C7 SAMM50 CS ACOT13 SETDB1 EZH1 CDC42EP4 CAP1 BCAR3 YLPM1 SCEL NOL11 SPIN1 CFDP1 ORC4 AKAP13 STMN1 GSTP1 HSPA1B RICTOR EHMT1 BLTP3B AVEN HSP90AB1 MTO1 ZNF280D EEF2 ALB DOCK7 CNOT12 POLR3B CNN3 CFL2 SMG9 SPRED1 DHX9 SYNJ1 KIN CCAR2 RNF115 RTF1 LCOR RBM33 ALYREF H3-3A SLC25A3 SLC25A5 RPL5 ALDOA SLAIN2 HELZ2 ETFB HSP90B1 CRIP1 HSPA4 VCP NUCLEOLIN GTF3C2 CAMK2G PDIA3 SH3PXD2B U2AF1 C11orf58 CYB5B CDC5L NEK4 AHNAK PRPF8 UTP14A THRAP3 SBF1 RPL36A RECQL4 ELP3 BIRC6 SUZ12 MAP4 LASP1 EZH2 ZNF326 CLTC BTF3 DDX42 HCFC1 BRIP1 ODAD2 EDF1 PHF3 DNAJC17 MAP1S CALM3 TATDN2 DIS3 MED27 PAK4 LILRB4 ZYX ROCK2 HSPA1A SLC25A6 PDAP1 EEF1A1 GTF2I ATL2 HSPA5
Column: supp_O113.027870_mcp.O113.027870-5.xlsx-Sheet1-Supplemental_Table_4_lysine_methylation_sites_identified_in_HCT116_cells
Caption: Supplemental Data

Genes (108): LCOR SH3PXD2B BRIP1 ZFP91 TRIM35 GTF3C2 U2AF1 PDAP1 ALB SETDB1 SLC4A2 DHX9 DOCK7 CNOT12 CCAR2 LAD1 SLAIN2 NUCLEOLIN WDR74 UTP14A RPL5 CLTC ATL2 NOL11 TSPOAP1 SCEL CRIP1 AKAP13 YLPM1 CAP1 EZH1 EHMT1 ZNF326 DDX42 ODAD2 CAMK2D HSP90B1 RPL29 RBM10 RBM33 VCP ALYREF HSPA5 BIRC6 KIN ALDOA BLTP3B AHNAK PAK4 MTO1 RNF115 SBF1 POLR2B ORC4 SLC25A5 STMN1 ZYX SLC25A13 HCFC1 HSPA1A CALM3 RTF1 CYB5B SMG9 ACOT13 CS GSTP1 EHMT2 HELZ2 SLC25A6 TPI1 EDF1 NEK4 DIS3 NSD2 EPB41L1 RECQL4 SAMM50 CDC42EP4 GTF2I SUZ12 CDC5L PHF3 HSPA8 ZNF280D CFDP1 ROCK2 SPRED1 BTF3 LASP1 EZH2 BCAR3 H3-3A PRPF8 ELP3 SPIN1 HSP90AB1 LILRB4 MTHFSD TATDN2 C11orf58 POLR3B MED27 DNAJC17 ETFB PDIA3 RAPH1 SLC25A3
Column: supp_O113.027870_mcp.O113.027870-5.xlsx-Sheet1-Unnamed_1
Caption: Supplemental Data

Genes (252): DDX3X SHANK3 G3BP2 OTUD4 YLPM1 ATP2B1 PATL1 GFAP GPS2 BSN RTKN SEMA7A UTRN PARP4 PABPN1 AKAP9 RFLNA PDLIM7 TANC2 WIPF3 KMT2C IQGAP2 NCOA3 LPP NT5C1A PARP10 SMARCD1 ANKHD1 SON TRIM33 ANKRD17 SAMD4B TUBB SNX33 SIPA1 SSB TAF4 WDR13 NEFM CAPRIN1 NFIA CTBP2 HSPA12B SRRM2 MIA2 SYN1 ZNF608 CAMKK1 RUNX2 DHX9 JPH2 TAB2 MIDEAS WIPF2 NECAB2 SF3B2 STARD8 ATAT1 MED12 STRBP RBM47 KHDRBS2 NIPBL ARHGAP33 PNN ZRANB2 ERI3 PRRC2C PRR3 ELAVL2 ZC3H4 OSR1 LSG1 ASXL2 FBL NEFL XRN2 UBE2M GIPC1 BLTP1 WDR33 ADNP H3C14 FBXW8 SCN5A ALB ZDHHC8 FBXO7 HBD ELAVL3 MED25 HSPB8 CTTNBP2 HNRNPUL2 RPRD2 TAF6L DIDO1 SRSF1 MTA1 TFEB SCAF8 STAU1 IDH3A SNRNP40 PABIR1 BAG3 MAP2K4 ZNF687 ALYREF NACA CNOT4 MED15 MAP6 EIF3D TPR SMARCC1 ARHGAP32 CECR2 LAMA2 DES TFG ITPR1 CCAR2 CHTOP MCRIP2 TOX4 LDB3 PPME1 ADAR USP43 MAVS ATN1 TBX2 DGKD WASF1 GATAD2A TAGLN2 PPP1R13B KLHDC10 SLAIN1 TULP4 NCOR2 LAMP3 ILDR2 SNX15 SIPA1L1 BICRA ROR2 MIA3 CDKN1C KHDRBS3 C3 ACO2 RCOR2 SAFB SEC31A NXF1 SOS2 RBFOX2 ABCD3 HBB TAF15 FXR2 LIX1L TAB3 KIF13A DIP2C FOXK1 NHSL3 RBFOX1 TBC1D5 SSBP2 SRSF2 TNIP1 FAM168A KRT10 TRIP6 ARID3B STAU2 FBXL4 TCF3 ARHGAP26 SLC8A3 GGA1 KIF1C RCOR3 CLTC RBM3 SHANK1 SCAF11 ARID1B ZMIZ2 RNF20 TET3 PSMF1 ARID1A ATXN2 CRTC2 AKAP8 DPYSL2 SNX3 KHDRBS1 DDX5 SERBP1 PCF11 HNRNPUL1 CCDC85A SUGP1 SYNPO2L A1CF MCM3AP G3BP1 HCFC1 MGLL GOT2 BEGAIN USP6NL FOXC2 ATP5F1B JPH1 NUP107 WIPF1 PHLDB1 TCERG1 MN1 ARVCF SYT7 ILF2 MAN1A2 SH3BP1 RBM33 TXNRD3 CNBP CCSER2 AMBRA1 TRA2B PHF3 RC3H2 RBMX DDX50 RNF123 NCDN PDIA5 SSBP3 SPRED3 ZYX ANO8 PIP5K1C EWSR1 NFIB SPEG WDR36
Column: supp_O113.027870_mcp.O113.027870-7.xlsx-Mouse_ADMD_Site_ctr_txt-Unnamed_1
Caption: Supplemental Data

Genes (536): BRSK1 WASF1 MAST1 ARK2N HEXIM1 SLC25A37 ZNF687 ZNF579 LDB3 LYL1 PUS10 PPP1R12B KLF1 BSN FBXO41 CNOT11 TMEM139 WAS SMG6 SARM1 CENPV DOC2B CHTOP MYO18B PUS7 SRSF5 DENND1A HNRNPUL2 GIGYF2 CCDC9B SNRK ADGRG4 TTC36 WDR19 CEP41 ARNT2 ARID1A AHDC1 PATL1 MYOT SNX15 FBL MAGIX WASL ARHGAP33 MIA3 HUWE1 TRIM33 CER1 HIBADH DSP PPME1 NECAB2 ETFA DLGAP3 BMAL1 RBMS2 SIK3 TAMALIN CPNE7 DNMT3A PNN HDAC6 NEFM HELZ2 KRT19 UTP3 SSB DES BBX NUP107 OAZ1 BTF3 CASC3 NF2 USP31 TAF6 NXF1 SCN1A TMEM214 MIA2 HCN2 ILDR2 MARK1 MTCH1 DMWD EEFSEC PTX3 PAK5 ITPKC IGF2R RPS11 MTUS2 CUL1 PPIL1 GABRD ASTN1 HCFC1 GPSM1 ATRX YLPM1 FAM120A ICE1 GAS2L1 KRT10 NLRP3 SF3B2 TUT4 ASIC1 CACNA1A ASXL1 DAGLB ZNF326 UNC13C XIRP2 LARP6 ZXDB LARP4 SP3 HSPA8 WDR36 WIPF2 CSRP2 PSPC1 ADRA2A MX2 HSPB8 ROBO1 DDX3X FAM120C CASKIN2 MYOZ2 PKN1 KHNYN HMGB3 KIF1C KCNJ8 RPS10 THAP4 PLEKHD1 N4BP2L1 STIM1 ARHGEF2 PSMF1 AAK1 WDR33 WIPF1 PYGL DHRS1 TONSL RSRP1 PHACTR1 SEMA6B TXLNG HADHA RRAD EFNB3 MPDZ CBLB SAFB2 TCHH PSD3 ALKBH5 HCN3 RASIP1 LRRC7 CRTC1 TREH MROH2A G3BP1 TRMT112 TESK1 FAM117A TNNI3 XRN2 DRC8 ZMIZ2 POGK ADCY1 PRR3 MYBPC3 TSPOAP1 RBMX ANKRD63 ANKRD17 RAB3GAP1 CBX2 SF3B1 ZFR2 CCDC117 SLC25A46 ZDHHC5 TBC1D5 YRDC TMEM121B NCBP2 HK3 LPP NAV1 TPCN2 KDM6A DDX5 SLC1A6 AKAP8 ZBTB10 SPATA13 PANK1 CCT7 CLASP1 VAC14 NUDT21 ANO8 DYNC1LI2 MAP1A KHDRBS1 KANK2 AIMP2 SYNM TMC6 HRNR TBCD AMER2 RUNDC3B DOCK6 CRACDL PPP1R10 SNX27 PDE3A FBXL16 FXR1 SNPH MT-CO2 RGMA RLIM FXR2 OPLAH GIPC1 VCF1 PCNX3 TCEAL3 RC3H1 RAG2 ITPKA MTIF3 PRR14L ADCY8 LRRN2 SBNO2 SYT7 NOLC1 MZT2B SUPT5H AHNAK2 SUN2 MRI1 TM9SF4 PRMT2 U2AF1 HNRNPUL1 TRIM24 NLGN2 STXBP5L KCNH2 GMIP ASXL2 RIPK3 KIF5B IFT74 CNOT2 ALYREF DDX21 CDC42EP5 ILF2 CIRBP MAP6D1 ZNF185 NR5A2 CCDC120 SYNPO2L PPM1H NKX2-1 VPS11 TNRC6C UBE2M FOXK1 SAMD4A LRP6 XPC CYP21A2 BCAS3 RPS19 PEG10 KANK1 LRRK2 HAP1 MEPCE JPH2 EFNB2 SYN3 RNASEH2B CILP AVL9 NYAP1 CCDC9 GLI3 GRIP1 CACNA1I PRMT7 VIRMA PABPN1 INO80 NUP133 KHDRBS2 KHDRBS3 MOBP TMEM160 CXorf38 PPP1R14C TAL1 SEC11C BRWD1 BLMH FREM1 ZNF428 MAST3 MCM2 FBLL1 RGS12 EWSR1 ZNF407 NEFL TCERG1 FRAS1 AAMDC KRT5 KCTD8 C11orf68 TXNRD3 SLC25A42 SYNJ1 RPL4 PHLDB1 OR2T8 USP54 BORA UBR5 KRT78 PPP1R13L WNK2 UFM1 PPP1R1A CLASRP SRSF1 WDR24 KRT4 MARK3 DDX17 SCN2A BEX2 SLC3A1 AKAP8L UFL1 MDH1 SVIL CCDC142 MSI2 FSD1 SMG8 SAFB IGSF11 OTUD4 RBM6 PRRC2A PAPOLG NACA GFAP KRT1 PPIL3 DYRK2 SERBP1 DISP2 SRSF9 PRRC2C ZFC3H1 CDS1 LIX1L GRIN2D PRPF40A ARHGAP32 CKAP4 DUSP9 ERI1 SLTM DDX42 TAF15 TMC5 SETD1B GAK YARS1 PTGR1 KHSRP RGS3 TPR RBM47 KRT7 GATAD2A SACS BICDL1 SRRT SCAP TRAK1 ITPKB B4GALT7 HSPA12B LSM14B PRICKLE2 PDLIM3 PITPNM1 FAM32A WDR13 SYNCRIP LZTS1 TRIP6 NDUFV1 GCLC ARVCF SOWAHC ATP5F1A ELAVL3 KLHDC10 ITGA10 GFPT2 MARCHF6 CROCC TMCC2 TANC2 FBP1 HSD17B8 ARHGEF33 PAQR9 PPFIA3 WDR70 ICA1 SCN5A CACNB4 FBXO7 NUCLEOLIN MACF1 VPS13C CWC15 NPHS2 AMPD2 MED12 ADCY5 HCN4 COG5 DMRTA1 VGLL1 SNX3 TBC1D10B SLC9A5 DPYSL5 IGSF9B ZBTB38 MYH14 SCAF11 RBFOX2 EZH1 C1orf52 CSTF2 TFG TRIM28 MCRIP2 MYBPHL ZNF653 FKBP4 TRA2B CKB AKT1S1 AS3MT PRPH PEG3 GDI2 BAG3 ASTN2 DONSON BIRC2 PRRT3 ZNF750 FMR1 CEP170 ARHGAP21 MAP1B RBM39 SACK1H NRGN SPRED3 SEC14L5 KRT77 RARG SPEG TRIM55 TOP3B MSI1 RPS29 CRIP1 FNIP2 SUPT16H BAG4 SPARCL1 PYGM TAGLN2 YBX1 C6orf132 TAGLN DIDO1 CAPRIN1 CMAS BTBD1 PRRT2 BRSK2 FLNC ARMCX2 CTNND2 MAP3K10 IFT54 BMPER DPYSL2 FUBP3 SYT3 ZNF598 ZNF703 CCDC6 ZDHHC8 VPS13A OTUD7A
Column: supp_O113.027870_mcp.O113.027870-9.xlsx-Summary-Unnamed_2
Caption: Supplemental Data

Genes (292): PSPC1 RAMAC UBE2M FMR1 MIA3 TRIP6 TFG NUP133 INO80 DDX5 TXNRD3 C11orf68 KHDRBS3 RPL4 FBXO41 KRT7 ARID1A CLASRP PSMF1 SRSF5 KDM6A THEM6 NAV1 KRT19 TAGLN2 FAM120C TCHH PRRC2A SMG6 LARP4B SETD1B HMGB3 HADHA CASKIN2 DUSP9 OR2T8 NCBP2 RBM34 FAM53B PPP1R10 DOCK6 PABPN1 KRT5 RGS12 CCDC9 PRPH WDR36 PTPN13 GATAD2A SPEG C6orf132 SUN2 PNN LSM14B SON PUS7 FBP1 BEX2 SUPT5H VGLL1 ANO8 PRMT2 FAM120A FAM13A PKD1L3 RAB3GAP1 RPS19 SEC14L5 NRGN UTP3 FBXO7 KRT18 FNIP2 ALKBH5 RBM47 TTC36 PRPF40A HSPA8 GAS2L1 SGSM1 KLHDC10 YRDC CAVIN2 NXF1 TBC1D5 RNF25 ALYREF HNRNPUL2 TAF6 CKAP4 ZNF326 AKT1S1 SNX3 HCFC1 DCAF10 FUBP3 RSRP1 DONSON TUT4 PRR3 HDAC1 CENPT DNMT3A WAS KANK2 TCERG1 OTUD4 RREB1 OPN3 WIPF1 AKAP8L MZT2B MTA1 SAFB2 SIK3 SNX15 TPR SYNM ARVCF ADGRG4 LSM11 WDR70 IFT74 TONSL YLPM1 COPA RASIP1 ZNF703 NUP93 KHDRBS2 ZFC3H1 TAMALIN BCL2L2 DYNC1LI2 AKAP8 KRT78 KHNYN CCDC120 KRT1 WDR33 EWSR1 PEG10 COG5 ZXDB KRT4 SMG8 LPP CCDC9B C2orf68 KHSRP DDX3X GLI3 UFM1 SLTM KRT77 KIF7 GPSM1 VIRMA RPS11 PHF3 CWC15 CDC42EP5 SYNPO2L WDR13 BAG4 ZNF687 PYGL GMIP YBX1 ICE1 PPM1H FOXK1 TAGLN RPS10 ANKRD17 NCBP3 LIX1L HRNR MSI1 CIRBP MSI2 RBM39 KANK1 TMC6 SCAF11 ZNF511 CCDC142 KIF1C LRRK2 TRMT112 OPLAH EEFSEC ARMCX2 ZDHHC5 LEMD2 CBX2 BORA ZNF579 VCF1 TCEAL5 MMADHC CAPRIN1 PDLIM3 DDX42 RIPK3 FAM117A TREH ATXN10 GIGYF2 KIF26A ZBTB10 SMTN GDI2 NFXL1 KLF1 TRIM33 RBFOX2 TRIM24 EHBP1 NUCLEOLIN MCRIP2 TRA2B RPS29 SAFB KATNA1 ATRX PPP1R13L VRTN PRRC2C ARHGEF17 CASC3 DDX3Y MTCH1 HDAC6 FBL SAMD4A SRSF1 PYGM FKBP4 RBMX XRN2 NOLC1 NUDT21 FXR2 CRIP1 SLC25A42 MIA2 CSTF2 PKN1 DDX17 CCDC117 ADGRV1 HELZ2 ARHGAP21 RNASEH2B ITPKC NKX2-1 SRRT SPATA13 KIF5B ILF2 CCT7 TRIM55 BTF3 SVIL BSN G3BP1 PATL1 NEFM SF3B1 HNRNPUL1 EVPL KANK3 MPDZ TAF15 QKI SERBP1 IGF2R WASL PPIL3 TNRC6B COX4I2 KRT10 BRSK1 KHDRBS1 TNRC6C SF3B2 CXorf38 DES CNOT11 ZNF407 PEG3
Column: supp_O113.027870_mcp.O113.027870-8.xlsx-Skyline_analysis-Unnamed_2
Caption: Supplemental Data

Paper: PMC3879628
